Paper: PMC7718855
Gene lists read by software from the paper's tables and supplementary files (Rummagene). Names were converted to human gene symbols, whatever the organism studied; row order is not kept.

Column: BMRI2020-9105972.nxml--Targets_name
Caption: component-target network (thirty-seven core targets and thirty core components) was constructed (Figure 2(c), Tables **1**  Degree values of core targets for BFYSF against COPDPTGS2PPARGNOS2NOS3NR3C1MAPK14JUNCASP3BCL2HTR2ATGFB1RELAPON1PLAUIL1BIFNGALOX5ALBVEGFAVCAM1TP53TNFSTAT1SELENFKBIAMPOMMP1IL6ICAM1HMOX1GSTP1GSTM2GSTM1CYP1A2CYP1A1CHRM5AKT1
Genes (37): AKT1, ALB, ALOX5, BCL2, CASP3, CHRM5, CYP1A1, CYP1A2, GSTM1, GSTM2, GSTP1, HMOX1, HTR2A, ICAM1, IFNG, IL1B, IL6, JUN, MAPK14, MMP1, MPO, NFKBIA, NOS2, NOS3, NR3C1, PLAU, PON1, PPARG, PTGS2, RELA, SELE, STAT1, TGFB1, TNF, TP53, VCAM1, VEGFA

Column: 9105972.f2.txt--Table_S2_All_the_potential_pharmacodynamic_targets_of_BFYSF
Caption: Table S2: all the potential pharmacodynamic targets of BFYSF  Click here for additional data file
Genes (268): ABCB1, ABCG2, ACACA, ACHE, ACP3, ADCYAP1, ADH1B, ADH1C, ADRA1B, ADRA1D, ADRA2A, ADRA2C, ADRB1, ADRB2, AHR, AHSA1, AKR1B1, AKR1C1, AKR1C2, AKR1C3, AKR1C4, AKT1, ALB, ALKBH2, ALKBH3, ALOX5, AR, ATP1A1, ATP1A2, ATP1A3, ATP5F1B, BAX, BBOX1, BCL2, BCL2L1, BIRC5, CA2, CASP1, CASP3, CASP8, CASP9, CAV1, CCL2, CCNA2, CCNB1, CCND1, CD40LG, CDK1, CDK2, CDKN1A, CDKN2A, CHEK1, CHEK2, CHRM1, CHRM2, CHRM3, CHRM4, CHRM5, CHRNA2, CHRNA7, CHUK, CLDN4, COL20A1, CRP, CTRB1, CTSD, CXCL10, CXCL11, CXCL2, CXCL8, CXCR4, CYP1A1, CYP1A2, CYP1B1, CYP3A4, CYP51A1, DBH, DCAF5, DDC, DIO1, DPP4, DRD1, DUOX2, E2F1, E2F2, EGF, EGFR, EGLN1, EGLN2, EGLN3, EIF6, ELK1, ERBB2, ERBB3, ESR1, ESR2, F10, F2, F3, F7, FOS, GABRA1, GABRA2, GABRA3, GABRA5, GABRA6, GABRB3, GJA1, GLRA3, GRIA2, GSK3B, GSTM1, GSTM2, GSTP1, HAS2, HIF1A, HK2, HMOX1, HSD3B1, HSD3B2, HSF1, HSP90AA1, HSPA5, HSPB1, HTR2A, HTR3A, ICAM1, IFNG, IGF2, IGFBP3, IKBKB, IL10, IL1A, IL1B, IL2, IL4, IL6, INSR, IRF1, JUN, KCNH2, KCNMA1, KDM5D, KDR, LCT, LTA4H, LYZ, MAOA, MAOB, MAP2, MAP2K4, MAPK1, MAPK14, MAPK8, MET, MGAM, MLNR, MMP1, MMP2, MMP3, MMP9, MPO, MT-ND6, MYC, NCF1, NCOA1, NCOA2, NEU2, NFE2L2, NFKBIA, NKX3-1, NOS2, NOS3, NPEPPS, NR1I2, NR1I3, NR3C1, NR3C2, ODC1, OGFOD1, OGFOD2, OLR1, OPRD1, OPRM1, P2RY12, P3H1, P3H2, P3H3, P4HA1, P4HTM, PADI4, PAM, PARP1, PCOLCE, PCP4, PDE3A, PGF, PGR, PHYH, PIK3CG, PIM1, PKIA, PLA2G2E, PLAT, PLAU, PLOD1, PLOD2, PLOD3, PON1, POR, PPARA, PPARD, PPARG, PPP3CA, PRKACA, PRKCA, PRKCB, PRSS1, PSMD3, PSMG1, PTEN, PTGER3, PTGIR, PTGIS, PTGS1, PTGS2, PTPN1, PYGM, RAF1, RASA1, RASSF1, RB1, RELA, RHOA, RUNX1T1, RUNX2, RXRA, RXRB, SCN5A, SELE, SERPINE1, SIRT1, SLC23A1, SLC2A4, SLC47A1, SLC6A2, SLC6A3, SLC6A4, SLCO1B1, SLCO1B3, SLPI, SOD1, SPP1, STAT1, SULT1E1, TEP1, TGFB1, THBD, TMLHE, TNF, TOP1, TOP2A, TOP2B, TP53, TPMT, VCAM1, VEGFA, XDH

Column: 9105972.f5.txt--Table_S5_Degree_values_of_nodes_in_the_candidate_active_ingredient-target_network_of_BFYSF_in_treating_COPD; 9105972.f4.txt--Table_4_BFYSF_shared_65_potential_pharmacodynamic_targets_with_known_COPD-related_targets
Caption: Table S5: degree values of nodes in the candidate active ingredient-target network of BFYSF in treating COPD  Click here for additional data file
Genes (65): AHR, AKT1, ALB, ALOX5, BCL2, CASP3, CCL2, CDKN2A, CHRM5, CRP, CXCL10, CXCL2, CXCL8, CYP1A1, CYP1A2, EGFR, F3, FOS, GSTM1, GSTM2, GSTP1, HMOX1, HSPA5, HTR2A, ICAM1, IFNG, IGFBP3, IL10, IL1A, IL1B, IL2, IL4, IL6, JUN, MAPK1, MAPK14, MAPK8, MMP1, MMP2, MMP9, MPO, NFE2L2, NFKBIA, NOS2, NOS3, NR3C1, PARP1, PLAT, PLAU, PON1, PPARG, PTGS2, RELA, SELE, SERPINE1, SIRT1, SLPI, SOD1, SPP1, STAT1, TGFB1, TNF, TP53, VCAM1, VEGFA

Column: 9105972.f3.txt--Table_S3_Known_COPD_-related_targets
Caption: Table S3: known COPD-related targets  Click here for additional data file
Genes (265): ABCA3, ACE, ACTA2, ADAM17, ADAM33, ADCY2, ADORA2A, AGER, AHR, AKT1, ALB, ALDH7A1, ALOX5, ANXA1, ANXA3, AREG, ATF2, ATF3, ATP12A, BCL2, BMP2, CACNA2D1, CASP3, CASP6, CASP7, CAT, CCL11, CCL2, CCL20, CCL3, CCL4, CCL5, CCN2, CCR1, CCR3, CCR5, CCR6, CCR8, CD14, CD4, CD44, CD46, CD80, CD8A, CDKN2A, CELA1, CFTR, CHAT, CHIT1, CHRM5, CHRNA3, CHRNA5, CLCA1, CLU, COL1A1, CRP, CSF2, CTSG, CTSK, CTSL, CTSS, CXCL1, CXCL10, CXCL2, CXCL5, CXCL8, CXCR1, CXCR2, CXCR3, CYCS, CYP1A1, CYP1A2, CYP2A6, CYP2D6, CYP2E1, DDIT3, DEFB1, DRD2, DSP, DUSP1, EDN1, EEFSEC, EGFR, EGR1, ELANE, ELN, EPHX1, EPHX2, EPRS1, F3, FAM13A, FAS, FGF2, FN1, FOS, FOXO3, G6PD, GABPA, GC, GPX2, GSR, GSTM1, GSTM2, GSTP1, GZMA, GZMB, H2AC18, HDAC2, HDAC9, HHIP, HMGCR, HMOX1, HSPA4, HSPA5, HTR2A, ICAM1, ICOSLG, IFNG, IGFBP3, IL10, IL12B, IL13, IL16, IL17A, IL18, IL1A, IL1B, IL1R2, IL1RN, IL2, IL2RA, IL3, IL33, IL33R, IL4, IL5, IL5RA, IL6, IL9, INPP5D, INPP5E, INS, IREB2, ITGAM, ITGB2, ITGB6, JUN, KLF5, KRAS, LAMA1, MADCAM1, MAPK1, MAPK14, MAPK3, MAPK8, MAPK9, MARCKS, MB, MMP1, MMP12, MMP14, MMP2, MMP8, MMP9, MPO, MRC1, MSTN, MTCL1, MUC5AC, MUC5B, MYH7, MYL2, NDC80, NFE2L2, NFKB1, NFKBIA, NOS2, NOS3, NPPA, NPPB, NPY, NR1D1, NR3C1, OCLN, P2RX7, PARP1, PBK, PDE4A, PDE4B, PDE4D, PDE5A, PECAM1, PER2, PI3, PIGR, PLAT, PLAU, PMS2, PON1, PPARG, PPARGC1A, PPIG, PRDX1, PRTN3, PTGDR2, PTGS2, RAPGEF3, RELA, RELB, RNASE3, ROCK2, S100A9, SCGB1A1, SCNN1B, SELE, SERPINA1, SERPINA3, SERPINB1, SERPINB2, SERPINC1, SERPINE1, SFTPB, SFTPD, SIGLEC5, SIGMAR1, SIRT1, SLC22A3, SLC5A1, SLPI, SMAD2, SOD1, SOD2, SOD3, SPP1, SRC, STAT1, STAT3, TAC1, TACR1, TACR3, TGFB1, TGFBI, TH, TIMP1, TLR2, TLR4, TNF, TNFAIP3, TNFRSF1A, TNFRSF8, TNFSF10, TNFSF8, TNNT2, TP53, TRPV1, TRPV4, TTN, TXN, UCP1, VCAM1, VEGFA, VIM, VIPR1, VIPR2, VWF
